Paper: PMC6413186
Source: Rummagene, which extracts columns of genes from supplementary tables. Genes are given as human symbols even where the study used another organism, and not in the table's order.

Column: molecules-24-00709.nxml--Compound
Caption: samples and the reference fingerprint, the correlation coefficients were calculated and are listed in **Table 4**  Content of 10 components in Phellodendri Amurensis Cortex (PAC) samples collected from different origins (mg/g)S1S2S3S4S5S6S7S8S9S10S11S12S13S14S15S16S17S18S19S20S21S22S23S24S25S26S27S28S29S30S31S32S33
Genes (8): C6, C3, C5, C9, C4A, C7, C2, C12orf57

Column: molecules-24-00709.nxml--No
Genes (19): RPS13, PSMD1, RPS18, HTR1E, RPS27, RPS21, RPS20, RPS25, RPS26, RPS19, RPS5, RPS16, FAU, RPS15, RPS24, RPS28, RPS23, RPS17, RPS29
